Paper: PMC8601839
Gene lists read by software from the paper's tables and supplementary files (Rummagene). Names were converted to human gene symbols, whatever the organism studied; row order is not kept.

Column: 4548594.f1.docx-1-RRGs
Caption: Supplemental Figure S1: identification of redox patterns in PC by unsupervised consensus clustering based on GEO cohort. Supplemental Figure S2: correlation analysis between myeloid marker molecules and the Redox_score. Supplemental Figure S3: identification of prognosis-related RRGs. Supplemental Figure S4: correlation of the Redox_score with PTEN and AR mutations. Supplemental Table S1: the sequences of primer RNA. Supplemental Table S2: miRNA and RRG regulatory networks. Supplemental Table S3: miRNAs related to which Redox_score they correlated with Redox_A and Redox_B  Click here for additional data file
Genes (6): SCN4A COL1A1 RALYL CYP3A4 AKR1C3 MYBL2
